Paper: PMC8817039
Gene lists read by software from the paper's tables and supplementary files (Rummagene). Names were converted to human gene symbols, whatever the organism studied; row order is not kept.

Column: 41598_2021_4580_MOESM3_ESM.xlsx-Table_S22-Table_S22_Relationship_among_obesity_indices_based_on_cross_phenotype_associations_Refer_Figure_3B_and_Figure_S14
Caption: comprised 14,907 genes, which were connected through sharing associations with the same phenotypes. Table **S18**  Supplementary Information 3
Genes (319): CREB5 CGRRF1 TP63 IGF2R ERBB4 MUC19 PSMA1 SHB CACNA1C PATL2 PRKAG2 SMYD3 CCDC170 TRIM66 PIH1D2 ITGA9 MOG STX7 KAZN LY86 KCNK10 TPP2 CRELD1 RGS6 HSDL1 ZMYND8 TPK1 NKAIN3 ARL8A HCN1 HSPB8 DNAAF1 AGAP1 USP40 BRK1 QPCTL GOLGB1 TECPR2 HSPA8 SMC4 CDH13 SPATS2L ZNRF4 FMN2 BRD10 BCAS3 COTL1 MC4R NOCT VEGFC NALCN LMBRD1 GHRL TACC2 NUDT19 TIMM9 CCDC102B DKK2 GTF3C5 OR52N1 NPAS3 PLEKHG1 SVIL VWDE ZNF532 CNBD1 SGCZ GLIS1 ADAP1 BRAP ENOPH1 EEPD1 SELENOF ZNF518A GLOD4 ILKAP TDRD12 ELAVL4 PCDH9 PCDH17 RCOR3 REXO1 GNAI1 STAC AKAIN1 MYCBPAP MBP NFAT5 PKNOX2 TRABD2B CDC42SE2 ZFAND3 CD226 CHL1 NLGN1 SHF WDR7 SPATA13 DUSP23 RPTOR SLC28A2 MCM9 AZIN2 SLX4 SNX29 CHCHD6 AKIRIN1 GAK ASIP HNF1A BEST3 DAB1 ST6GALNAC3 RFC3 BLM LIMCH1 LAMA1 GLI3 CAMK2D CPM TCHP SNTB1 ZNF614 NAV2 CBY2 CCDC3 NELFB PFKL PDE3B COL11A1 STARD3NL FBXL17 NAA25 CTCFL USP36 GRPEL1 KIF3A MRM3 NAV3 TET2 KCNH5 NRG1 AK5 EP300 FUT9 SPNS3 SHANK2 KRTAP1-4 PLPPR5 UBQLNL SLC7A2 NR3C2 NRXN3 TAT NRXN1 TSHZ2 ZCCHC24 MAEL SMYD4 COLGALT1 CYTH1 LRP1B IL17RC OSMR IFT38 IGF2BP2 GPR37L1 ARAP1 DLEU7 TXNRD3 ZNF316 ADGRG5 ATP4A FHOD3 B4GALT6 KCNB2 TRAP1 PRKCQ CAMK1D PRKRA SMARCA2 TNRC6B ATG12 DUOX1 PTPRM PECR SPG11 PTPRD TENM4 TLCD3A CLMP TMEM266 MTSS2 STK33 STPG3 NXPH1 SMAD2 FTO ZNF385D GNAS MDGA2 CUX2 INPP5A GLTP PML ALG9 FCGR2A CIMIP2A NKAPD1 FANCD2 SLC35F4 RPL3 PDE1A MYO5B DEFB129 TBC1D14 TMTC1 EYA2 IL4 LMO1 AJAP1 HERC4 IGF1R LTBP1 SLC6A19 HECTD4 ZDHHC14 RCN1 PLXNA2 ALDH2 ZFYVE1 USP48 RBFOX1 RPH3A MBTPS1 CAMKMT MKLN1 FAM114A1 ZBTB40 SPMAP2L RTTN PLEKHA3 PJVK ACAD10 SQOR PCSK6 RTL1 FANCD2OS MCF2L2 EPHA5 F13A1 ERVMER34-1 ZNF845 TNIK DLAT CHGA VCAN CNOT6 AGPAT4 TMEM132C BTBD9 JPH3 DNASE1 ZNF202 ATP6V1C2 METTL21C PTPN7 BLNK NECAB2 TRIM59 GPRC5B WWP2 GOLGA6L10 OR52N2 CACNG3 RASGEF1B RELN FAH VAC14 GNB5 FDXACB1 AP3S1 ITGB8 NQO1 OR52H1 BID ANKRD13A SORCS1 PTGES3 EMC3 TRAFD1 KCNQ1 HS2ST1 PRRT3 FAM120B RXRA METTL16 GEMIN4 NLRC3 KRTAP1-5 FAM24B KRT7 FAM171A1 KCNQ5 ZFPM2 SAMSN1 DLG2 OR2H2 TOR4A SERTAD2 GLDC STON2 KIAA0586 HCLS1 EXOC4 LHFPL3 PREX1 CUZD1 MYO5C

Column: 41598_2021_4580_MOESM2_ESM.xlsx-Table_S12-Unnamed_1
Caption: replicated in other populations and also to look for novel findings (Fig. S7, Tables **S10**)  Supplementary Information 2
Genes (49): SGCZ SLC7A2 CREB5 NQO1 KCNK10 ANKRD13A ZMYND8 CACNG3 EXOC4 BRK1 FAH COL11A1 RPL3 NFAT5 TECPR2 DEFB129 CDH13 PREX1 RTL1 WWP2 DLG2 AJAP1 TMEM266 EYA2 BTBD9 ARAP1 PCDH9 FANCD2 GLTP PRRT3 STARD3NL PDE3B TACC2 LMO1 STX7 GPR37L1 TCHP CNOT6 ZFYVE1 NPAS3 EMC3 SNX29 PLEKHG1 KRT7 FBXL17 FANCD2OS ARL8A B4GALT6 PTPN7

Column: 41598_2021_4580_MOESM2_ESM.xlsx-Table_S12-Unnamed_2
Caption: replicated in other populations and also to look for novel findings (Fig. S7, Tables **S10**)  Supplementary Information 2
Genes (928): GAK GPR75-ASB3 GATA4 TNNI3K PPM1H ITGB3 NOL8 CABCOCO1 PGPEP1 CPS1 POC5 SYT14 CD164L2 BCL2 LSM2 IRF2BP1 AUTS2 PPFIA3 KPNB1 PTPA OMD HACE1 UBP1 FRAT1 NSUN6 FOCAD EXOC6 MYO19 MAPK8IP3 TAP2 SLC14A2 SLC68A1 PEPD ITIH3 ALDOA ERCC1 PLEKHA7 SIRT1 SUPT3H PMFBP1 H6PD RRN3 GGNBP2 NUP160 CEP164 SLIT1 TCF12 RFLNA DLGAP2 ERLEC1 TMEM204 BTRC HLA-DOB NKAIN3 ELP4 ADH1A RAD52 OGFR MRPS14 TRPM4 RIT1 HMGA1 ALDH5A1 ARPC5L NRN1 APOC1 AMZ2 TLE1 TSR1 SYMPK PPT2 RTRAF NAALAD2 DMWD BDNF CD164 BBS9 RWDD2B WBP1L HSPA1L NEURL4 BORCS7 ARMC12 SULT6B1 SLC41A2 SETD1B CHAC2 WDFY4 NID2 ACTN2 ZNF664-RFLNA GABRB3 ZBTB37 PNOC NTAN1 KCNA7 KCNJ4 IARS1 GIN1 RTN2 CCT8 MAP2K3 TBX6 SPTAN1 ANKRD45 MYPOP ZNF395 CHORDC1 GPLD1 ATPAF2 ADGRB3 MSH5 ACP1 ZDHHC21 ZNF391 ACTR1A KATNA1 KIF11 GPR52 ATXN2L MUSTN1 HUNK WASF2 PRRC2A GNL3 KIAA1217 SLC67A1 PACRG SEC16B PNMA2 PAX6 SCAI NCR3LG1 DARS2 KIT HSPA5 CCDC9B RALGPS2 ECM2 BICD2 PPP1R13L TMEM245 PRKD3 CENPP PEX2 SH2B3 SORCS3 ENO2 FRAT2 SINHCAF HSPE1-MOB4 CELF1 KIAA1586 BICRA EFEMP1 ARSG ADH7 DNM1 HLA-C SSBP3 USP8 PEDS1-UBE2V1 FSIP1 VWA7 SLC22A3 PTPN9 UBE2V1 SPOUT1 CACYBP BNC2 CPNE4 FIG4 EYS ALKBH3 PRIM1 DPY19L4 HNF1A ACP2 DCAF8 SEMA6D CYP19A1 FSTL5 HHEX IFT140 CENPL BAG2 RABGAP1L SLC16A6 PCM1 PLEKHA6 HMGCR SKOR1 ATXN2 CBX1 ASGR2 SRGAP1 C4B LMX1B ATXN7L3 DIS3L2 CDH4 NR1H3 FOXP2 ENDOG FPGT-TNNI3K POU5F1 CRAMP1 ADH4 RPP25L DCC C12orf43 ACAD10 ADGRL3 IRF2BPL TSPYL6 HACD4 DENND1A SLIT3 CTNNA2 ASB3 AMZ1 CADPS TCF7L2 CLIC1 SNX11 TBKBP1 THBS3 RALGAPA1 GIPR SSR2 FOXO3 TSBP1 PDGFC RXFP4 WNK1 USP35 TEFM DISP2 FRS2 ITIH4 CYP7B1 SDC1 KIF18A RAB29 URM1 RAI1 WSB2 MUC22 P2RX4 RET CEBPB FHIT TGIF2-RAB5IF COL9A3 TIPARP PHGR1 RC3H1 FRMD4A MYPN APOBR ZNF133 CTSC LEMD2 WARS2 NFE2L1 NOX4 JADE2 HIVEP1 ROR2 LEPR MRS2 GCK NUPR1 PBRM1 SNRNP70 KCNQ1 CYP21A2 IGFALS TMEM116 LIN7C NUCKS1 VGLL4 PTER ANKRD13B RFTN2 KCNMA1 ZNF451 SLC24A2 PBX2 NUDT5 SMPD2 NDUFS3 LTB FAM177A1 CDKAL1 TOMM40 POLK CTBP1 SLC2A4 DCDC1 CLK2 MAPK11 TUFM ODF2 CCHCR1 THEMIS TIAM1 SIGMAR1 HSPE1 DYM RITA1 PTPRG FOXO1 NT5DC2 CEBPZ RGS17 SGSM3 KCTD15 SERPINF2 SFXN2 ZFPM2 SH3PXD2A MYO15A CDSN EIF5A GID4 PRKCE IMPA2 COL19A1 APOE PLCL1 SCAMP3 GABBR1 C2 NOVA2 ZDHHC4 SLC39A11 ZNHIT3 GBA1 ARPIN-AP3S2 DPCD SNRPD2 MAGI2 ZNF169 PDXDC1 PGAM1 SPCS1 BEND6 NPEPPS EXOSC1 AIF1 SLC71A2 MTARC1 SGSM2 SLC41A1 PLXNA4 OGN LINGO1 ZBTB41 NAA25 ADAMTS12 NKAIN2 NLGN1 BOLL SFMBT1 PHYHD1 MAPK9 ADCY9 LGR4 NANOS2 LRRC10 QPCT MYBPC3 CLN3 HLA-DRA C4A PDLIM5 FRRS1L EBF2 SPRYD7 FOXA3 PSME4 RAD54B TRAFD1 TRIM13 JDP2 IRS1 CRLF3 NOTCH4 TBC1D13 CCK YY1AP1 DST F13A1 FNBP4 B3GALT5 EBF3 KCNJ8 STIMATE MAN1A2 PCSK1 SENP2 PIGW CDH7 EGFL8 UNC79 SYT4 ADCY3 CNOT4 C8orf34 SWI5 HDAC10 HNF4A B3GALNT2 LRFN2 INAFM2 PCSK5 NTRK2 MEF2C MAN2C1 HNF4G ZBTB10 ECPAS CFHR2 MAP2K5 KHDC1L ARHGEF2 PCMT1 TRPM7 CSNK1G3 EFCAB13 MRTFA GRIN2A GINM1 PSMC3 BRAP ERP29 TNF MSI2 MAEA IL12B NEU1 STK33 AGER TRPS1 STIMATE-MUSTN1 DGKB C19orf73 DZANK1 IPPK RSPO2 HLA-DQB1 ACAP1 ABHD16A ASPM TNXB MAPKAPK5 MSRA PSCA CYP17A1 EPHA4 MAP3K7CL ELMO1 NELFE TFCP2L1 DMPK CEP120 STON1-GTF2A1L PTP4A1 CRB2 CERT1 PLPPR1 SYT11 N4BP1 CD248 THSD7B ALDH2 LRP1B FBRSL1 PRRT1 GLT8D1 PPARGC1A VIRMA SIPA1 DDX54 PTPRJ TAF4 RPL35 NBAS DDX39B XYLT1 SLC16A13 LINGO2 CDK5RAP3 PPP2R3C KCNH8 VWA3B MARS2 ZNF280D MICB UQCC5 RIMS1 HLA-DQA1 ALPK1 DCBLD1 ODF2L GPR17 ANKRD44 GRM8 LHCGR SREBF1 FBXO46 ACYP2 ADSL GNAO1 CORO6 NR1I2 BARHL2 FAIM2 CASQ1 YBX2 UBE2E2 SEMA4F NCOR2 USP12 HNRNPLL LATS1 SLC24A3 ARPP19 ATP6V1G2 KHDC4 CIZ1 ARHGAP15 RAB23 MLN C1QTNF4 SAPCD1 FERMT2 SCEL ANP32A CPEB4 LTA SCG2 USP16 MEIS1 CNNM2 MRM1 IMP3 PTPMT1 STAU2 DDIT4L HLA-DRB1 CEBPZOS ASAH1 MYO5A CACNB2 PRC1 ABHD15 RNF212 FGD5 E2F7 CPE CAMKK2 NR3C1 PAX5 SPON2 SLC30A8 TENM2 PUM2 ANKDD1B MICAL1 LTN1 ADH6 CAB39L TBX1 PDE4B ATAD5 SNRPB2 IPO9 FBXL2 EN1 TNKS COX8C MEIS2 ELP1 KLC3 RORA RAET1G PPP4C TLCD2 GTF2A1L SIX5 UQCC2 ARL5B DNAJC27 WDR81 CGB7 TOM1L2 LGSN SNUPN ZFP64 ZER1 TFAP2D MICAL2 TBX15 AS3MT LRRC43 SLC16A11 FGR CPD GPR3 GPS2 ALKAL2 ATOH7 PPIP5K2 MAPK12 MSTO1 GRIP1 VPS13C EFCAB5 CFAP251 TBCE NUP43 TGIF2 LDB2 BRINP3 ESRP1 MYL7 SH3YL1 ARC KIF6 SULF2 AK9 ASB16 ZBTB38 PEDS1 PRORP AKAP6 TMTC3 XKR8 MAPKAP1 LIMS2 ARID3C EPHB1 MCCD1 ZFHX3 KLHL20 KCNK3 MOB4 LRRC8A SLC9C2 RYK MDFIC ATF6B TAP1 FKBPL GOSR1 CTIF KIAA0753 RPGRIP1L MTX1 ASH1L FOSB RPS10-NUDT3 GNG2 MTARC2 COPZ2 CADM1 RSPH6A MUC1 EFR3A CSGALNACT2 PPIL6 JRK C2CD4A GPR139 L3MBTL3 DPYSL2 RNF5 POU5F1B PSORS1C1 OXNAD1 TRIM8 KCNJ11 CKM DAP3 USP50 REEP3 CSMD1 KSR2 IP6K3 CACNA2D1 HSD3B1 ZMIZ1 ZNF853 MYO1E TWIST1 GPAT4 HP EPB41L4B ANK1 HLA-B MAP2K1 RAPSN TNFRSF14 KCNRG SPSB2 IDE NDUFAF7 SRP54 HECTD4 SPOCK1 CFB ERCC2 GIT1 RXRG COL16A1 CBX8 POLR3F DDX1 CRB1 TP53I13 VPS33B MINAR1 DXO HPD CACNA1C IMMP1L IL31 RASGEF1A POM121L2 SLC10A7 PPP6C ZNF503 CNTN4 HCAR1 PCNX3 SULT1A2 SKIC2 SLC39A13 WHR1 WT1 TMUB2 DNAJC24 NAP1L4 ABCC8 TXNL4B POLR1G BCL7A RAB40C BPTF CARS1 HIP1R SIN3A FCN3 SPPL2A LY6G6F ENTREP3 C17orf58 RAB27B ANKS6 GPR75 RUSC1 METTL15 MED31 LRRTM4 STAB1 IKZF2 CCT2 DRC3 NT5C2 CEP290 MARK4 BTNL2 IL1R2 VARS1 RTL6 CENPO ATP8B4 PTRHD1 ATXN1 RABEPK LAT SPTBN1 BAG6 ATP2A1 NTF4 ZNF536 ZBTB24 GOLGA1 ROBO2 CNTFR COL1A2 NUDT3 RARB BCL9L RAPGEF5 C11orf58 HAGH EYA3 ITPR3 INTS15 ARL3 BAIAP2 ASPN HIVEP3 DCTN3 HRH4 GOLGA2 LRRC23 INSR TSPAN8 SLC27A4 FDPS DRG2 SLC44A4 FAM180B CCDC34 FAM110C IL27 LEPROT EFR3B RFTN1 TPTEP2-CSNK1E RBBP6 NISCH TET1 BTBD7 AGPAT1 KCNQ5 OGFOD1 PHF3 GON4L WFIKKN1 DGCR8 SGF29 BBS2 KIF16B KLHL14 FBXW4 SH2B1 EML2 GSK3B NEK4 NRXN1 MADD CCDC3 MTCH2 SKAP1 KDELR3 GAPVD1 PROX1 RAB11FIP4 SUFU F13B CFHR5 ZSWIM6 TLCD3B NEURL1 TCF19 GAB2 BMF SSH2 GPSM3 SBK1 ADAP2 PRKCZ GPATCH2L CACUL1 CXCR5 STK39 TRIM46 GRID1 GLE1 MBP ITIH1 PIP4K2A SLC45A3 PKLR SERPINC1 KYAT1 UVSSA DHRS11 WDR38 SMIM29 PDCD5 DRC10 PSMB9 ADH1B SMPDL3B SMG6 LIN7B HROB TXNDC17 ARHGAP19 VEPH1 ZNF184 KBTBD4 CDC123 AGBL2 BRMS1L PHLDA2 RASA2 TENM3 EMP2 HSD17B6 CERCAM MTR HPR NTNG1 NFKBIL1 FAHD1 LCOR KCNA2 MEIOSIN TNRC6B LRP11 ITGAV TMEM18 PTPRM AP3S2 DNAJC12 CABLES1 TFAP2B RIT2 CAMK2D RBL2 IER5L

Column: 41598_2021_4580_MOESM2_ESM.xlsx-Table_S12-Unnamed_3
Caption: replicated in other populations and also to look for novel findings (Fig. S7, Tables **S10**)  Supplementary Information 2
Genes (14): DNASE1 FTO SLX4 SPATS2L FHOD3 TRIM66 IFT38 NLRC3 RBFOX1 IGF2BP2 QPCTL WDR7 HERC4 TRAP1

Column: 41598_2021_4580_MOESM2_ESM.xlsx-Table_S12-Unnamed_4
Caption: replicated in other populations and also to look for novel findings (Fig. S7, Tables **S10**)  Supplementary Information 2
Genes (34): SLC7A2 RTTN IGF2BP2 ZNF532 ENOPH1 RTL1 PJVK KCNK10 WDR7 PFKL KRT7 HERC4 FHOD3 TACC2 CNOT6 STX7 COL11A1 ARAP1 AJAP1 PRRT3 TECPR2 PLEKHG1 CD226 RPL3 SPATS2L EXOC4 PRKRA STARD3NL ZMYND8 SNX29 ZDHHC14 CREB5 PCSK6 B4GALT6

Column: 41598_2021_4580_MOESM2_ESM.xlsx-Table_S12-Unnamed_6
Caption: replicated in other populations and also to look for novel findings (Fig. S7, Tables **S10**)  Supplementary Information 2
Genes (32): CACNG3 SLX4 ARL8A NPAS3 DLG2 FANCD2 PRKAG2 QPCTL PTPN7 NLGN1 BTBD9 LMO1 FBXL17 BRK1 RBFOX1 EYA2 TRAP1 CDH13 IFT38 NFAT5 NQO1 PREX1 GPR37L1 TRIM66 FTO NLRC3 TMEM266 EMC3 DNASE1 PCDH9 LTBP1 SGCZ

Column: 41598_2021_4580_MOESM2_ESM.xlsx-Table_S12-Unnamed_7; 41598_2021_4580_MOESM2_ESM.xlsx-Table_S13-Table_S13_Genes_associated_with_body_mass_index_which_are_exclusive_in_Korean_population_comparing_both_Japanese_and_European_population
Caption: replicated in other populations and also to look for novel findings (Fig. S7, Tables **S10**)  Supplementary Information 2
Genes (28): NALCN ATRNL1 CGRRF1 CST6 EIF1AD CCDC102B COL11A1 KRT7 TERF2IP PRRT3 AJAP1 KARS1 SNX29 STX7 CREB5 VAT1L TRIM67 BANF1 CATSPER1 BTBD16 TECPR2 HDAC9 HTR3B B4GALT6 UMODL1 SART1 EXOC4 KCNAB2

Column: 41598_2021_4580_MOESM1_ESM.xlsx-Table_S6-Unnamed_3
Caption: and is shown in Supplementary Appendix. Definitions of the phenotypes are shown in Table **S1**  Supplementary Information 1
Genes (11): FUT2 F12 PNPLA3 UGT1A10 SLC22A12 ALDH2 CETP APOA5 GJB3 APOE PSCA

Column: 41598_2021_4580_MOESM1_ESM.xlsx-Table_S7-Unnamed_10
Caption: and is shown in Supplementary Appendix. Definitions of the phenotypes are shown in Table **S1**  Supplementary Information 1
Genes (149): NAA25 TMEM178A HS6ST3 FAM13A CUBN ZPR1 RRP12 SCUBE2 PPP2R2B TMEM273 TMEM116 MPPED2 OR4A15 MTHFD2L EIF3A PGAM1 JPH1 CYP4Z1 ARHGEF28 FTO ATP13A2 SLC22A16 TLN2 DNAH7 UBXN2B ITGA2 GPR20 GABRG1 TBCD GPM6A RARS1 IGF2R PDE10A PLXNA1 GALNT18 GJB3 PSMD3 TMPRSS2 KLK4 GPR39 FUT2 RPRD2 CREG1 CADPS TOMM40 GPR137B CDKAL1 CSMD1 PDE4D MROH2A GGT1 CTNNA2 LYPD6B ANK1 GC MSANTD4 RNF213 FLT4 CCT3 PPP2R5E TNS1 VHLL EHMT2 PCSK6 FANCL CCDC122 F12 ACOT12 GJA4 DIO1 CDYL OCA2 SKI PSCA MAN2A1 PAN2 EIF2D FAT3 JADE1 HECTD4 RBFOX1 LRRC42 PACS1 SPDYC WNT7A C2 GCKR FNDC3B GNAS FKTN TRAFD1 EXOC4 GJA1 FSIP1 CNPY2 APOE ZNF385D SLC22A12 RNF182 ALPL SHC1 ITGA4 TM4SF4 NRXN3 IL38 CD9 CMKLR1 FSIP2 SLC34A1 PRDM13 FSTL1 SPTSSB MAP4K2 DENND1A PCLO HEATR1 TRAPPC9 F7 SLC9A9 PRKCE MRPS21 LYPLA1 CLPS BCAS3 NEUROD1 GRID2 CS MSI2 CYP4X1 ALDH2 TNFRSF13B CETP ALK MECOM GPR19 PNPLA3 CCDC170 ACAD10 HLA-DPB1 EXOC2 LHPP RDH13 NTM SAMM50 CNBD1 ABO CDH8 KALRN PSME4

Column: 41598_2021_4580_MOESM1_ESM.xlsx-Table_S9-Unnamed_4
Caption: and is shown in Supplementary Appendix. Definitions of the phenotypes are shown in Table **S1**  Supplementary Information 1
Genes (26): FUT6 C17orf107 CD109 BTNL2 MROH8 PKD1L2 HLA-A ACTN3 ZNF93 SRRM5 PLD3 ULBP3 OR6C74 EML3 GLB1L2 SLC22A12 ANKDD1B LEPROTL1 LPL COL6A6 SLFN14 TM4SF4 CST11 ABCG2 HLA-B CALML4
